Gene lists read by software from the paper's tables and supplementary files (Rummagene). Names were converted to human gene symbols, whatever the organism studied; row order is not kept.

Genes (20): ABCA2 AKAP8L ANAPC5 BUD23 CARF CCM2 CCNL1 CDC27 DNM1L ELMOD3 GTPBP10 HMBS IDH3B MED24 NELFCD PACRGL RAD52 SGSM3 TCF3 ZC3H14
Column: main.pdf-116-MYB

Paper: PMC10362280
